Gene lists read by software from the paper's tables and supplementary files (Rummagene). Names were converted to human gene symbols, whatever the organism studied; row order is not kept.

Genes (324): VANGL2, ANKRD13B, CST2, NUFIP1, CBX4, CREG2, GABRA3, RAB7B, PSG5, IGFL2, OLR1, GSDMD, ATP13A3, PAQR5, RUMY3, PIP5KL1, CEACAM18, NCS1, KRT23, GDA, KLHDC7B, RUMY1, CEBPB, C4BPB, CCNYL1, LGALS7B, CDC42BPB, PTCD2, RAD51C, AP1S3, ALPG, HAX1, CST1, ZFR, ZFHX3, GPR50, PSG6, MAP1B, APOL2, UGT1A1, CDH17, GRPEL2, FAM151A, MAPK15, ACKR2, SLC9A7, MARS1, GCNT4, H1-0, PSPH, PADI1, ZNF488, IER2, ST6GALNAC4, FGD3, PMAIP1, KRT13, S100A5, DMRT1, BIRC7, UPK2, WARS1, PDE8B, CNTNAP2, CD83, DPYSL3, GPAT3, VTN, POLH, IFRD1, MACF1, MEIS3, C1QL1, GIP, PRSS35, XPOT, CENPX, SESN2, PTCHD4, LY6G6C, SYDE2, MAGEA2, CST4, CCNF, HAUS4, FLG2, BLTP3A, BCL2L13, HOXB8, TUBB4B, SULT1C4, IVL, SYT7, FGF21, CPA4, NRXN1, CD274, AURKB, DNMT3B, ARHGAP29, STRIP2, CD276, TRIML2, HSPE1, KRT34, TCF20, PSG1, CHI3L1, PPARGC1B, GADD45B, ASNS, HPGD, PSG2, DUSP4, SYTL2, MGAT4A, ZNF114, KRTAP2-3, GRB10, PCK2, G6PD, FXYD4, NRP2, CLIP4, KIAA0930, CHAC1, APOL1, FGFR2, TSSK6, EDAR, LYPD6B, AARS1, JPT1, STK17A, SSTR5, UPP1, PFKFB3, PTGS2, PAWR, ATP8B2, CYFIP1, MINDY2, TRABD2B, SEMA5A, FLG, PDE4D, BICD2, CDK1, PRKAB2, CYFIP2, LIPG, CFAP263, SLC1A4, MAGEB6, KIF21B, MOCOS, NR2F1, WNT10B, CD22, SRGAP1, DOT1L, RNF187, NKAIN4, PHOSPHO1, LARS1, DKK1, IL20RB, PRF1, GLS, FEN1, APOA2, CKS2, SEMA6B, CD55, FILIP1L, RP2, SPRR2D, MTHFD2, DEFB103A, PDGFRA, FDXR, RGS8, INHBE, MYL7, SLC19A2, ST6GALNAC3, SOWAHC, DHRS2, PSG4, LPCAT1, KLHL30, ALOX5, ABCA12, ADGRA2, RASL11A, CORO6, UQCRHL, CBS, PSAT1, EGFR, RBCK1, PSG11, SLF1, CEBPG, PHLDB2, POLR2L, BDKRB2, SLC38A2, VSIG10, BOLA2B, DCUN1D3, CTH, NUPR1, LURAP1L, RGS16, SH2B3, ACVR2B, SLC46A1, PKIB, HRNR, ADM2, NLRP12, KLK14, KRT16, NME1-NME2, EBI3, KREMEN2, KRT81, POP1, H1-10, ONECUT2, ACYP1, NPPB, TMC6, ATP10B, SNRNP25, AKNA, GARS1, AIF1, PSAPL1, CARS1, HEPHL1, ZNF48, CCDC71L, EFNB1, JDP2, SLCO4A1, RADX, KIF18A, MTCL1, BTBD19, POLR3K, KLF10, IRF8, CCN1, CATSPERQ, SLC6A9, HSPB8, VSTM5, TTYH2, SARM1, LNX2, CRIM1, ELOVL3, MIPEP, IRF2BPL, CALD1, ECI1, COL13A1, GCNT3, VSNL1, CDRT4, SOHLH2, FANCA, TMEM278, IGF2BP3, ZC3HAV1L, SEPTIN10, ERVH48-1, NLRP7, PPM1M, C4orf36, NIPA2, ID3, SLC7A11, DCP1A, APC2, EDA2R, SPANXB1, TERT, KLF9, FABP5, RAD23A, SLC31A2, AMN1, NNMT, NFXL1, HOXB9, HES2, SACS, TBC1D3L, EIF4EBP1, TEX30, KRTAP3-1, FBXL16, ANKRD1, SALL4, RHEBL1, KRT83, DLC1, C19orf73, SORD, TRIB3, TENM3, TNNT1, TUBE1, DFFB, NIPA1, METTL27, IARS1, KRT86, MYL2, NDC80, INPP4A
Column: mbio.00655-22-s0003.xlsx-BART_CL_vs_pc_CL-Unnamed_1

Genes (1968): SETD6, COA1, RAPGEF3, ATF7-NPFF, LARS2, RDH5, PAXX, AKT2, VMAC, RAB28, NRBP2, HPF1, SCAMP4, CFAP70, SOX13, THAP7, PPP1R37, ENTREP3, ZNF30, SPOP, TLN2, PASK, ATP13A3, ASIC3, KIF18B, ESPL1, CPLX1, DMAP1, SMC4, CCL2, ABCC10, DPF2, VCF2, GEMIN6, TMEM234, ATN1, ACTR3B, TMEM101, CNOT3, CELF1, SEL1L, TBC1D3H, CCNL2, MBNL3, EIF2AK1, REX1BD, ANKRD13D, DERPC, CEMP1, HROB, CSPP1, TXLNA, ROR1, NCAPD3, PDCD5, ZNF444, LIPF, WFS1, FAM219B, TSC1, ARHGEF3, ACAP1, IRF3, RHOT2, ELMOD3, CPNE7, TIA1, KNTC1, FAM111A, MAD1L1, EFR3B, GYG2, EFNA3, EZH2, IQCN, THYN1, TACR2, PTOV1, C17orf67, TSPOAP1, VSIG2, RRAS, POLL, ANAPC7, MATCAP1, CCL24, APOL1, RGL2, IFT172, RNF187, ROGDI, MAST2, NBPF9, COX19, GINS4, ETFB, RGS16, ARHGAP5, CCDC18, NBEAL1, MRPL38, LUC7L, POLR2J3, KNOP1, NRBP1, KLHDC4, ATG10, SMOX, SYT7, SPATS2, CD320, SLC44A4, LSM2, S1PR2, LEMD1, MRPL24, ELP5, BRD8, RWDD3, GPRC5D, PAWR, KCNQ1, PALS1, METTL1, ACTR1B, NT5DC3, GKAP1, CCDC92, KIN, TTC5, SCN8A, STX6, FAM227A, NPIPA2, TNFRSF11A, ATP5IF1, PMS1, VPS29, CLSPN, HEPN1, ACOT2, WASHC1, NPW, STAT6, SMYD4, TSPAN31, GABARAPL1, SYNPR, PWWP3A, TOGARAM1, ZNF691, CLDN2, NUS1, CCDC136, IPO7, HARS2, SP140L, ZBTB49, TMEM203, LYAR, CLIP3, ZNF7, MLLT1, MORN1, SNX18, TYRO3, DNAJC21, RHBDD3, ANKRD34A, ANKRD61, DYRK4, TMEM138, TUBA1B, SLC2A11, HMGA2, GLE1, H2AX, CACYBP, TRIM24, NDUFA12, LYRM1, ZNF169, HYI, FAM234A, FBXL16, IL11, EXOSC2, MRPL53, DRC9, PARK7, SUPT4H1, ASB16, FKBP15, YAF2, TPCN1, SMUG1, HSF4, ZNF641, ZNF700, RHBDF2, NDUFA11, LMAN1, TTYH2, GZMA, RBM14, NQO2, MRPL36, MAGOH, RHBDL1, AREL1, FAT1, MRPL55, PDGFB, CLEC2D, MIEN1, AGO3, SAXO6, NUDCD3, IFT27, PRRT2, KRT81, MRPS5, ORMDL1, TMEM81, ACOT8, FGF18, PA2G4, DCAF15, EIF2B4, AP3M2, COQ5, TSHZ2, DDTL, NLGN2, TPK1, PHF20L1, ADCY6, HOXC9, PSAP, ILKAP, CENPV, STK11, TAPBPL, PHF21A, UBR5, SNF8, KCNE3, COL17A1, SEC24A, RBP5, EEF1AKMT1, DPH7, TMEM143, TMEM106C, DGCR8, CLK4, NFE2, LSM5, PAQR4, NBPF10, MRPS6, LRRC23, WBP1, LRRC8E, H1-10, NSUN5, SNRNP25, DFFA, USP20, TMED10, GTF2H4, CCDC167, AHR, GFPT1, XAF1, DIS3L2, CCDC15, RGL3, NRSN2, DHFR, DUSP14, TMEM42, TUBE1, ARMC5, XPC, MKS1, CHTOP, CISD3, KLHL3, TMEM161A, PSMG3, CDC42SE1, XK, COL28A1, CRYBG3, FOXM1, CCDC24, MXRA8, KIF18A, LUC7L3, DRC3, TSPAN5, NPHP4, TOMM7, EGFL8, STX16, FBXO46, ZFTRAF1, ZNF688, BICD1, LMTK1, DNMT1, FBF1, KIAA0753, GOLGA7B, SRRM5, ZBTB44, NR5A2, NOM1, PRR4, DCAKD, SGSM3, PRDX6, EED, RPA3, ZNF385A, ZDHHC20, TEDC2, TRA2A, ITGA2, PPP1R3F, ACAD11, TUSC2, MTERF3, NOP56, RNF167, DNAJC19, MAEA, TICRR, RIN3, NMRK1, SECTM1, SPATA33, POMT1, MAZ, IGF2BP2, BRICD5, TNPO2, ZRANB2, CPOX, TMPRSS3, ZNF792, MPLKIP, NDUFAF3, MAT2A, STAC3, SPC25, KMT5A, PROC, USF2, KMT2C, SH3GLB2, ZBED11, EEF2, HIF1AN, PTPRO, PIP4K2B, IFT81, NIF3L1, TMEM86B, ZSCAN21, NACC1, PPT2, SIX4, ZBTB17, ARL4A, NR2F1, ARL17B, XTBD1, NAIP, WASHC3, BTBD2, FGFRL1, POLD1, PRSS33, HEMK1, ACSS1, ATXN7L3, BAG2, SERPINE1, PSMB8, ING4, MEA1, KHDC4, HAX1, SETD4, SMC1A, ZFAND2A, PANK2, SPC24, LRRC56, NDUFA2, ZNF226, PRRT1, CCHCR1, CSTF3, SLC27A3, FKRP, GAS7, INTS15, RNASE1, CENPX, TBC1D2B, CEP43, SELL, SPCS2, STRA6, NBPF26, CEP78, ATP2A1, HDAC11, PBX2, TMEM256, PACSIN3, SKA3, C1orf216, SPSB2, TIGD5, H2AJ, AAAS, OXSM, LZTR1, HPSE, PITPNM2, APOBEC3H, ZNF707, ENY2, TADA2A, IRF2BPL, LYL1, BCL11A, UBFD1, BCL2L12, C8orf76, NEMP1, DNAAF5, SUFU, LGMN, APOBEC3F, KCTD6, MRPL17, DHRSX, LRRC45, GAREM1, TSSC4, MRPS21, SLC33A2, LRRC75B, C1orf74, IGHMBP2, DENND4B, MIS12, ZNF316, NUBP2, LYSMD4, CWC25, JRK, ACADVL, SFSWAP, TACC3, STK25, RIC8B, AURKB, EHMT2, CXCR5, SLC7A6OS, COL4A1, ABCA5, ZNF652, TSNARE1, KNSTRN, STAG3, LRRC37A, NISCH, APOBEC3C, LGALS7B, ATG16L2, EXOG, NOL3, COMMD3, CCDC61, U2AF2, CEP290, PIGQ, CD55, ACP6, TTC17, ZACN, PPFIA4, INTS6L, OTUB2, CDKN2AIP, GRAMD1B, APH1B, COMT, CEL, SIGIRR, PLPP1, RNF214, IL27RA, DNAJC14, GCHFR, DMTN, AMT, NBPF14, POLR1F, RFC4, ZCCHC8, TMEM163, RAPH1, BANP, KLHDC9, FHL2, TP53I3, LIN37, UBE2T, TKFC, BCDIN3D, MAP3K10, SNRNP70, UPK3BL2, SLC1A4, MAST3, SNRNP35, IER2, LMTK2, NUP42, CYP2D7, TMEM107, HSPBAP1, ATXN2, PRDX4, PTCD3, MOV10, SRSF7, EIF4A2, TRMU, SMARCD3, SMG1, KLK6, STRADB, SEMA4C, BACE2, APCDD1, BOP1, TROAP, VPS72, ZNF76, EMG1, SLC4A4, SSBP3, AKNA, R3HDM2, TNFRSF25, SPRY1, USF3, KREMEN1, ZNF547, PSMD4, ZNF23, TMCC2, RAD52, CCDC150, NES, HSPE1, MCM7, FCGBP, CTSH, SLC75A1, GPCPD1, WDR73, PCDHB8, FIGNL1, ZNF235, CRTAP, ABHD17A, SPTBN1, CCDC88C, SH2B1, WDR27, OPRL1, SEMA4D, SDC1, TTC39B, MIX23, TRIM38, FAM193B, MOCS2, RRP7A, SNX29, HELLS, NEIL3, GRINA, RNF208, TM9SF3, MPHOSPH6, COPA, CSTPP1, METTL3, NAA40, CPSF1, PPP1R16A, IKBIP, HIRIP3, CRYGS, CLCNKB, CDCA3, CLDN15, C3orf62, NPIPA8, GGT6, CENPT, COASY, GBA2, GALNT4, KANSL3, EMP3, ZNF202, GFUS, ACADL, SRMS, BRD9, GCNT2, CIPC, PARP12, KIF21B, ZNF589, DYNLT2, IQCE, SMIM29, FURIN, POLG2, BRAT1, CDC25A, ARID3A, UCN, ZSWIM8, FASTK, THOC1, APCDD1L, RCOR1, KIF24, LENG8, BSG, ABCD1, NDOR1, CHEK2, TAF10, RPS6KA3, ADAMTS13, FOXP4, VMP1, PLAT, PRPF40B, PPFIA3, LCN12, RNF216, ZBTB1, POLA2, MEIS1, ORAI3, KCTD13, TRMT11, LAGE3, AVEN, RNF43, SRRT, SMYD2, MPI, CAMTA2, UBB, THOP1, C11orf98, HOXC8, S100A13, CAPRIN2, LMBR1L, PNISR, EFNB1, TEKTIP1, RNF34, ZNF697, CCDC106, PODXL, STK16, VSIG10, RCC2, NDUFB3, STIP1, MFNG, NME3, IER5, CPSF7, NBPF8, PIGV, PRPS2, GABBR1, ZNF384, ZNF692, SIGLEC15, ZFC3H1, EME2, MORC4, SAMD1, TYW2, LSM6, U2AF1L4, FOXK1, EXOSC7, CTC1, SUPT7L, TDRD7, TBC1D7, CROCC, HDGFL2, COXFA4, CCDC40, MYPOP, CRACDL, MZF1, CDK10, MAOA, UBE2G2, DOC2A, LIN7B, KSR1, HECTD1, DTNBP1, INTS11, TTYH1, ZNF397, POLR2F, RCCD1, RSRC2, VPS28, NUP37, MRPS9, ACTR3C, TCHP, ZMIZ2, ZNF638, MTA3, CDAN1, AGAP5, SH3BP5L, CALM3, IL18BP, ZFYVE27, ZCCHC4, RAB11FIP3, MARCHF9, KRABD4, BST2, BIRC7, HEMK2, SHROOM1, TIMM17B, ING5, FANCC, IGFBP2, MUCL1, METAP1D, SETD5, HMGN2, MOGS, GGT1, MIGA2, ARFRP1, NPIPB11, ACER2, FAM133B, BORCS8, RBMX2, PREB, CCDC66, ORMDL2, EPHB6, PUM1, FANCG, RHPN1, PRKAG1, MYH4, TFAP4, UBE2N, HEXD, DET1, BOLA2-SMG1P6, LBHD1, FBXL18, PYROXD2, METTL18, LGR5, MEX3C, LYZ, FADS3, ZBTB7C, COPZ1, RSAD1, PRDM15, PAK1, PGP, BRCA1, DCAF13, TAF12, TAF1D, MTBP, SMURF2, HAUS3, SMARCC2, CNTNAP1, PRPF38B, PHETA1, GTF3C6, SNX17, TSPYL2, GNA12, TBC1D3I, SPAG9, IL1RN, SEC11C, TMEM184A, TSTD1, DDX51, INTS3, AZGP1, DXO, NRGN, ARAP3, DLC1, GNB1L, DIPK1C, PAK2, FHIP1B, POMGNT1, HNRNPA2B1, UBR3, STARD9, EML3, ENKD1, DCUN1D3, GRAMD1A, RNF2, SLC39A9, NBPF19, APBB3, TRMT1, ENDOD1, GOLGA8A, SEC31B, MIB1, SLC68A1, CNOT9, KDM5C, MRPL51, NUDT17, TAF6, DHPS, SMG9, PPP2R3B, HOXC6, RAB26, EMC2, D2HGDH, ZNF586, PTBP2, CLDND1, TJP1, BICDL1, CRELD1, IFNE, ITIH6, COA3, CRISPLD2, CSAD, NAP1L4, CLDN18, RTKN, IFI30, VPS13D, SRSF3, CDC42BPB, KMT5C, HOOK2, CHCHD7, FEN1, SPTY2D1, ANKRD10, SH3TC1, MIOS, MPHOSPH8, CREBBP, TOLLIP, BFSP1, SMG5, SH3BGRL2, DNAJC15, DIP2A, PIH1D1, UQCC2, SUGP2, RUFY3, SPRY4, SART3, PAQR5, ZNF775, ARHGEF12, KLHL17, COPS7B, RBM5, ROBO3, ENSA, CENPK, DTX3, GAD1, MRFAP1, SLC26A6, PRR3, BLACAT1, TMEM175, POGZ, CZIB, UPK3BL1, CRTC1, AKAP17A, UGT1A1, HNRNPH1, MUTYH, TNRC6A, ATF7, ULK3, WDFY2, MTSS2, POLE, PDE7A, NFIB, GPT, RBM4B, ACAD10, FANCA, LTO1, ASPSCR1, POLR3K, CEP76, MED28, JAGN1, AARS2, LHX4, FKBP5, ZBTB48, MICAL1, ZNF789, BTN3A1, SNRPF, ZNF133, SF3B6, ZDHHC4, CIAO3, SENP5, IKBKB, COL1A1, INPP5B, DROSHA, AHNAK, ZBTB42, STX18, RAD51, KANTR, SLX4, PCNT, PISD, MIER2, NGRN, PDE6D, ITGA10, DTYMK, HEXIM1, KYAT1, TBCA, IZUMO4, CCDC34, ADCK5, CSKMT, PSRC1, UTP23, SPACA9, UNC119B, RCN3, PABPC1, ARHGEF2, PTTG1, RNASEH2C, ASIC1, TRPV1, UQCC6, CST1, NMD3, SIRAL2, ATP5ME, COPS6, NADSYN1, ECI2, ZDHHC17, PHYKPL, ZBED6, SUV39H2, SKIC2, PANO1, RPA1, ANKRD54, SOD3, TRERF1, AADAT, SEC23A, HAS1, MAGOHB, IDUA, CAPN5, KLHL24, FOXO3B, ZNF12, CACNB3, FIZ1, NPIPA7, IL1R2, KIF13B, MRPL28, STRIP2, PCED1A, LMCD1, TEPSIN, ACBD4, KIDINS220, SLC16A13, DDX50, EFNA4, TIPIN, NR2C1, ANKRD26, HOXB5, ZC3H3, GLDC, CAPN6, ATP5PF, PPP3CA, PAQR6, ARHGEF28, SLC7A5, COX17, DNAJB4, MYO15B, NUDCD1, EXOSC4, CHKB, PRIMPOL, LRRC14, TTI1, KAT2A, SMIM24, GRHL3, REC8, MARCKS, SLC16A8, MTFR1L, BCL2L14, PI4K2B, ACD, DSCC1, KIAA0930, NIT2, IQCB1, PUF60, DOK1, NUMB, CENPP, NSUN6, GPAA1, NR6A1, DHX34, TJAP1, RGPD2, TRIM23, OVOL1, DPM2, FGD4, ANG, JMJD7-PLA2G4B, PCGF3, CUL7, STOX1, NPDC1, SYCE2, LRP8, CXXC1, CPLX2, CPNE2, DENND6B, NIT1, MAF1, AGAP6, ADM5, ZRSR2, PARP10, ZNF83, SOCS2, PHKG2, ZNF250, RPP38, NGLY1, RANBP10, CHI3L1, NCOR2, EHF, ZSCAN26, MTERF4, CUEDC2, SIPA1L1, THRA, PYCR2, SIRT5, CCDC142, KRT6B, NUDT2, SPACA6, TMEM258, ZNF710, TEFM, SLC29A2, PFN4, CES2, ZMAT5, QDPR, TRAF2, GOLGA6L10, CCDC159, CCDC137, CATSPER2, CDC45, XRCC3, UACA, CDA, PHLDB1, COPS7A, CPT1B, PANK3, DALRD3, COG4, TLE3, APOL6, P2RX1, MTG1, HS6ST1, C12orf43, PLA2G6, THAP11, DMTF1, XYLT1, SELENOH, CCS, TLR4, CEP164, PRR15L, PIF1, HYPK, TLE5, DRG1, DOT1L, ZNF34, VIPR1, GMPPB, SPRR1A, NRTN, BTN2A2, ZNHIT2, DENND1A, ALDH16A1, S100PBP, MYCBP, HRAS, MED13, IRAK4, EDC3, SNX22, DBF4B, NFS1, LAMA3, CERS5, HIF1A, SCNN1D, SCX, MRPL13, LIMD1, SLC25A32, PSME3IP1, ATAT1, CCDC93, FAM228B, UTP14C, ZCCHC9, RABEP2, LHX1, FUT2, MST1, KLF13, ZNF836, FIGNL2, DMPK, THAP2, PAN2, DGKQ, PPOX, UCP2, MICALL2, TTL, HP1BP3, PIWIL2, TBC1D3L, NPIPB3, CFAP119, RBCK1, YJEFN3, IL10, PNKP, ABCA2, PPARA, PAAF1, STAT2, DUT, WDR83OS, ANKS3, CXXC5, VPS16, PRKCI, RAB7B, SCYL3, ANKRD52, BANF1, ZNF3, RANBP1, MTRR, PTPN18, RBX1, ARMCX4, CCM2, RNASEH2A, CEACAM19, LRRC37A2, CAMK2N2, RFC2, COPS5, ATXN7L2, COBLL1, TRIM26, GBP6, NFIX, PITHD1, WDTC1, NUP62, NDUFA3, VPS52, WDR97, PLA2G4B, ZFYVE28, WDSUB1, HS3ST1, NBEAL2, MLF2, TMPRSS5, RAD51C, ZNF514, ARF3, KRABD3, TOP3B, ENTPD2, PPP1R12C, APOH, ANKHD1-EIF4EBP3, FAM53A, ELL3, RPAP1, RECQL5, UBXN11, MTERF2, MBD3, TCEAL8, ERLIN1, COX7B, ZNF404, GINS2, AGAP9, LBX2, TMEM64, RBBP8NL, CLCN2, DPCD, MSL1, TRA2B, TRIM41, RBAK, AOPEP, KIAA0513, TRMT13, RAB11FIP1, PTGER2, SLC29A1, TRAPPC2, DUSP22, TERF2, RRAGA, ACYP1, PCGF1, TNS2, PIAS4, NAXD, FERMT3, CCNL1, SCRIB, FHOD1, PLPP5, METRN, C5orf34, MRPS25, ZNF44, HSF1, C21orf58, TAOK2, NKD1, CDC42EP1, ERCC2, STRADA, LARGE2, ZDHHC8, LRSAM1, ALG13, CWF19L2, SPIRE2, CISD2, NAP1L1, MAGI1, RUSF1, MRM2, FRK, ATRIP, MICAL3, MCM3, MC1R, SUDS3, EPS15L1, USP42, CCR1, WDR19, CAMK1, HDDC3, SLC1A3, NPIPA1, THRB, ZNF830, SLC29A4, PFDN6, PILRB, C6orf141, LRRC41, EXOSC1, FN3KRP, CLHC1, ZNF764, CARHSP1, MTRFR, FANCL, PCP2, CISD1, TNKS2, ELF5, TMEM88, MINDY2, ATG4B, SPOUT1, NASP, SLC20A2, KANK2, KLF3, TTLL4, ZNF16, SPRYD3, AKIRIN2, C2orf81, GEMIN8, SUSD4, INO80E, BORA, NXF1, TP53I13, GDPD5, PRPF3, NRIP2, CCDC127, PDCD6, ANKMY1, ARHGAP24, ATG2B, POLR2D, SPINDOC, DDX56, ITGA7, TBCE, MSS51, CBX4, DSP, FHIP2B, EGFR, ZC3H11A, TM2D1, POLQ, NPRL2, POGLUT2, TMEM218, ZNF671, BTBD7, ZNF503, ARL6IP4, CRABP2, XRRA1, POP5, GLI4, SERPIND1, POLG, C19orf44, PYGO2, DNAJC22, RNFT2, FBXL6, CTPS1, APBB2, UHRF2, POLR2H, EFEMP2, MAPK11, TBC1D9, EPOR, MRC2, MIB2, HOXB8, AKIP1, SAFB, HMGN5, GCAT, PMS2, GPR157, GABARAPL2, RFC5, SLC6A19, CYTH2, PRR22, KISS1, ELL2, FRA10AC1, HDAC10, SMCO4, THOC7, H4C1, SRSF6, SLC12A2, AARS1, TAF15, ACAD9, ITPKB, WRAP73, TMCO6, GPS2, ARID3B, DECR1, AJM1, TRMT10B, FKBP11, EIPR1, CCZ1B, UGT1A6, HMGN1, MIMS2, ZNF623, RPS6KB2, MSANTD2, AFMID, RNF10, IFI44, TXNDC17, DRG2, AGER, SAP25, PPP1R12B, PSMC3IP, MRFAP1L1, TIMM8B, CARS2, EFCAB7, NSD2, INO80C, CYSTM1, TRMT2A, CFAP298, HCN3, MUS81, MANEAL, TONSL, EME1, MTMR11, RDM1, CLASRP, IL17RD, PIN4, CDK11A, ICA1, CCDC186, DOK7, TMEM116, HIKESHI, ZNF248, SPECC1L, CFAP36, PKNOX1, CNP, TOMM6, RHEBL1, PRSS53, GMPPA, APOA1, NFRKB, SELENOW, LSM4, TUBGCP6, DEXI, RWDD2B, ZNF761, ACCS, C1orf122, BOLA3, PEPD, ABHD14A-ACY1, MTRES1, TBC1D24, NDE1, DYNLT2B, IMMP1L, GPR160, SYTL2, TK2, FANCD2, DGLUCY, NCOA2, EFHC1, ZNF696, NOL12, SCN1B, SAT2, HEPACAM, RNF227, HGH1, NSMCE1, TC2N, HJURP, NTM, GRAMD4, TM2D3, MTHFSD, E2F4, FCSK, NECAB3, CYP27B1, RAB24, IL17RB, GOLGA8B, PROCA1, NPHP3, DEF8, ZNF502, UNC119, CARD11, PPP1R35, MRPL46, TBCD, SEC61A2, CHD1L, CKMT1A, SURF1, STK33, RSKR, CYB5R5, EIF5B, DGKG, RIPPLY1, GPHN, MLLT6, PELP1, PLXNA3, AASDH, TSPAN13, FBXO10, ZNF493, IFT80, RAD54L, CFAP45, NFATC2IP, GIGYF1, PYCR3, SAMD9L, FAM220A, ZFHX3, NUDT8, CFAP44, ZMYM3, ZNF513, RBM6, FMN1, SEMA6B, ATP5PD, RYK, DNAH1, GTF2H5, UBE2C, RAB4B, TMC6, INPPL1, RECQL4, TEX30, VSIG10L, DYNC1H1, DIXDC1, RRP8, PAXBP1, GABPB2, GREP1, TRAPPC9, ACOT1, MAN2A2, AATF, NOPCHAP1, PSIP1, SRCIN1, KANSL2, SS18L2, PLEKHO2, ZNF341, GFER, SEMA4F, S100A1, UTP3, JADE1, GLRX5, CDC50B, ZDHHC23, YJU2B, RAD23A, TPMT, TRIM59, KLHL28, THAP3, COMMD5, PHF14, MYL6B, DMAC1, RPUSD3, LFNG, RMND5B, ARFGAP2, DIABLO, RMI2, TBC1D3D, ABI2, WDR7, CEP57L1, BLOC1S1, MKRN3, CTSE, ENTPD6, SLC25A11, MKKS, TUT4, DNAL4, SWI5, YPEL2, TNFRSF14, CLSTN3, HNRNPH3, SYNE2, NPRL3, FBH1, ITGA5, UNC45A, GALK1, TRAF5, SCPEP1, UQCC1, GPRC5B, NSRP1, TMED8, ZNF512, CCDC78, TNS4, EXD3, LCAT, CTBP1, TRAPPC1, PRKACA, SNX1, VTN, GALT, CIMIP2C, PSPH, DCXR, EIF4EBP1, TTC4, KREMEN2, NBPF15, CEP350, DDO, SRRD, SFI1, TBC1D3C, LDB1, DBNL, SUOX, PIDD1, PABPN1, RABL2B, CERK, ATAD3B, ZSCAN9, ENGASE, TULP3, AGK, KDELR2, DDX55, MTG2, FBXL2, ST3GAL2, IGFL1, CDK3, ATP23, ZNF609, SLC20A1, RAB11FIP4, SAMD10, GGA3, PHC1, SNRPC, ZFYVE19, SARM1, ZBTB40, ZFP41, CLK2, DNASE1, ELP6, CDRT4, SRRM2, VCPIP1, RALGAPA1, PPWD1, CD2BP2, MTHFD1, CYP2D6, ZNF768, ADGRA3, RASGRP1, SNRPG, RANBP3, NFU1, GLCCI1, ORC4, NYAP1, MTLN, DICER1, AGAP4, IFRD1, RILPL1, GAMT, COL27A1, GALNT3, HAUS5, GAL3ST1, ABR, ZC3H10, USP21, UPF3B, TOP3A, SLF1, CCDC57, SRSF2, CHST12, DDI2, MSH5, NAPRT, C15orf62, ALDH3A1, SETD7, IP6K2, TRAPPC12, SANBR, NPR2, DCP1B, SLC14A1, FAM120A, MELTF, FAM24B, ETV1, SPPL2B, TIMELESS, POLR2J2, IGSF8, METTL23, TMEM120B, CDH24, ZNF771, MSRB2, CHLSN, IGFL4, TESK1, MYO1E, PLCXD1, RAC2, NT5M, TET2, NEK3, TARBP2, DAGLB, FICD, CENPO, E4F1, DCAF8, ZNF222, PLEKHB1, EXOSC8, CPVL, FOXO3, JDP2, ELAPOR2, MRPL48, TVP23C, KIFC1, ARL4D, EXOC3, SPG7, ZHX1, ZBTB46, TRMT112, VAMP1, SMAP2, RBM38, CNPY2, TCEANC2, FAHD2A, PAM16, EFNB2, QTRT1, PIK3C2A, ZNF337, ZNF785, WDR6, ZNF841, CCDC14, SMIM22, PCDHB13, PRPF38A, CCDC22, FAM193A, AIMP2, PDIA5, SLC60A2, TAF1C, ENO3, AQP6, SHARPIN, NEURL4, ARHGEF19, IGSF9B, RUMY1, FIRRM, TMOD1, DFFB, NBPF20, PCTP, MAMDC4, DOP1B, CHTF18, DNAJB2, DENND2B, STK36, PDX1, WNT5B, MYL5, CHORDC1, GPX5, CPAP, MYO18A, ZNF10, ZNF799, GDF11, MPV17, LPAR2, GET4, NACC2, TRAPPC14, TMEM237, COQ10A, DDX11, ENDOV, FOXD4, TAPT1, SLC25A39, BGLAP, KRI1, MFSD2A, CHADL, NR4A1, PCNX2, BCS1L, NDUFAF1, ZNF875, GRIPAP1, TMEM223, FBLN2, NUDT1, PCOLCE, NAPB, ZNF445, PABPC1L, SOWAHB, IQCC, DNASE1L2, SLC22A23, CMC1, NPIPB12, RABL2A, LRRC46, DNAJA3, MARS1, THOC6, VRK3, ATXN7L1, AP4M1, IL10RB, FAIM2, TMEM91, ODF2, ZNF862, PXK, MYG1, PDCD7, ODAD1, ZC3H18, TMEM216, SEC22A, C1QTNF3, GNRH1, PRKAR1B, MSTO1, CENPM, TCTN1, SARNP, CALB2
Column: mbio.00655-22-s0003.xlsx-AE_T_vs_pc_T-p_value_and_FDR_0_05_AE_T_vs_pcT; mbio.00655-22-s0003.xlsx-AE_T_vs_pc_T-Unnamed_1

Paper: PMC9239068 (part 3 of 6)
